Paper: PMC3063241 (part 1 of 2)
Source: Rummagene, which extracts columns of genes from supplementary tables. Genes are given as human symbols even where the study used another organism, and not in the table's order.

Column: pone.0018066.s002.xls-USC_vs_EAC-G1-TargetID
Caption: **Table S2**  The list of differentially expressed genes obtained from comparison of USC vs. EAC-G1. (XLS)  Click here for additional data file
Genes (1226): ECSIT, CCDC3, SLC27A6, GRSF1, SGO1, ART5, SAC3D1, DOCK5, ELK4, TRDMT1, NDUFAF1, NHERF2, DCBLD1, VASN, TMEM201, SCNN1G, ARSD, U2AF1L4, ZDHHC18, CHEK1, KIFC1, UBE4A, GALR2, LPAR4, SEPHS1, ST6GALNAC2, TIGD5, ATP6V1G1, LYRM1, ARHGEF19, CKS1B, PICK1, SPINK4, LIN7A, NIPAL3, ARL6IP5, CRYZ, ATF4, CCDC59, HOMER2, SERPINB6, CHST6, YIPF3, HELZ2, UCKL1, ALS2, PNMA2, NAXD, PGS1, SLC30A9, ARHGEF3, OLFM4, RALGPS1, PLTP, CD2BP2, CPXM2, AGO3, STX19, YEATS2, ACTL7B, S100A1, LOXL3, SNTN, TEKT1, OGFR, GSPT2, ALDH6A1, SOCS1, RNF212, RRP1B, ADRA1B, DNM1, PLCXD1, B9D2, TSKU, PCDH19, SLC2A4RG, GFPT2, MRPS5, SH3BP1, DEFA5, EFNB1, CCDC191, GPC3, SOX17, PRRG2, CTNNBIP1, MRPL53, ENPP5, DYDC1, PRUNE1, PLAG1, TMEM185A, GPRIN1, VWA3B, SNCG, NTN1, ABCB6, ELOVL4, GAREM2, LYAR, CYTH3, CBR1, ELMO2, TMEM176B, FBXO17, TRABD, PLA2G10, CDRT4, GOLM1, GLE1, SUB1, TRADD, SLC43A3, TCF7L1, IL20RA, KIF27, PNMA6A, DNAI1, EFHC1, SRD5A3, FABP5, GALNT4, GORASP1, MYOF, MORN2, WFDC6, MAFG, SERPINA6, OXR1, SMC3, PGM2L1, NAB2, KCNA5, CYC1, A4GALT, FAM133B, BSCL2, DVL2, NWD1, MLPH, URM1, PCSK1, SPC25, SERPINA1, ST3GAL4, FAM149A, GDF10, CNOT12, XPO6, EGFLAM, SLC5A1, SLC30A3, NUDT18, FMO4, SAT1, POC1B, GSTZ1, DNAH11, STOML3, MSN, RNF217, MYO7A, FNDC3A, FYN, TSLIG3A, SYF2, HEATR1, HMGCL, ROPN1L, UBE2C, FAM107A, SLC35E3, METRNL, ATAD2, ADAMTS19, UBE2J1, GRK6, TRAPPC6A, RSPH4A, HDHD2, MAGEH1, LRRC26, MCM10, CDC25B, DPYSL2, LRCH2, MARCKS, TRIO, CFH, CNP, STXBP6, CLCN5, CBY1, KCNT1, IRS2, ZNF415, WWC3, ZC2HC1C, CIPC, FAM110B, PODXL, KCNS1, ST6GALNAC1, SMO, ZNF358, CHMP4A, SUMF1, IFT57, NPTXR, ADCY9, PRPH2, IQSEC1, NSUN7, MRPL2, PDCD5, SLC8A1, LRRC18, NPLOC4, MCL1, DLEC1, UBE3A, PLEKHA5, DACT2, CFAP53, RGS22, DENND6B, CIB1, EEF2, CRYAB, DUS2, FASN, CDC42SE2, NTNG1, RAC3, EIF2B1, CTNNA2, HACL1, EIF4A3, TMEM161A, KIF2C, MGST2, TSC22D2, SPDL1, CDC50B, DRAP1, ARHGAP32, SCGB1D2, SRGAP3, UBE2H, FAM20A, TSSK1B, RIBC2, SLC1A5, PRKRA, RPS28, KIAA0232, TAFA2, ENTPD3, POLD1, AGR3, CCDC25, FRMPD2, ANKRD46, PLIN2, FOXK1, SEMA6C, NEK1, TTK, MCM2, NRROS, B3GNT8, RUSC2, TMEM185B, GTSE1, TTC21A, TBC1D25, NAPEPLD, EPHA1, PLLP, MKRN1, GNB5, ELN, CPM, BCL9L, CADM3, SOCS3, TPH1, LHPP, DNAI3, RAB36, ICA1, PKHD1L1, LRP1, TSPAN4, SLC35D2, REEP6, ZNF33B, ZDHHC9, UNC5B, TM9SF3, ELOVL3, ASPM, EFHB, DDAH1, AGO1, WBP1, CPSF2, PPP1R9A, RNF144A, PTRH2, GFOD2, FCHO1, NEMP1, KCTD11, TST, PCOLCE2, KLHL2, TMEM144, DCAKD, TUBB6, PAM, TMEM175, NXNL2, TSGA10, CTSA, FLOT1, LSS, DCPS, CINP, LIN37, SLTM, SASH1, DNAAF10, RASIP1, CARD10, SLC29A1, ALDH3A1, MAL, DNAJC25, CAPS, AMN1, PLCD3, ARHGEF11, SEC61B, CCDC17, HHAT, KIZ, NUF2, SCGB2A2, MPZL2, SUMF2, SH3GL2, CKAP2L, COX4I2, PPP1R1A, MTCH1, CXCL17, MCM5, IHH, SKAP1, GLDC, CCDC24, ATMIN, PGAM2, OLFML1, GRAP, OSBP, ALDH5A1, TRIM68, STRBP, PTPN13, TAMALIN, ATG5, GPC1, SAMD11, FBXO15, SPIRE1, TBP, HLA-DOA, TIMP2, KCNK6, FBLN1, DNAAF11, CA5B, NUMB, RYR1, GATAD2B, COBL, ZNF516, SLC47A1, SERPINA11, ETV6, ZNF695, NQO2, DAAM1, TUBA4B, FAM89A, PTP4A3, TTC38, SAMM50, TMEM101, BACE2, MAP3K3, IGSF1, CCDC146, PHF19, PKP2, FNDC4, DYDC2, SLIT3, CD99L2, GRIN3B, MAF1, VCX3B, MAPK12, CST1, TUBA3D, COL8A2, MRAS, BEX2, SAMD1, CTSH, SORBS2, MANSC1, WDR49, LRGUK, HSDL2, EPDR1, EPHB1, TMOD3, PIMREG, SPG11, RRAGC, RNPS1, SAMD4B, TMEM190, ST7, PRPH, TMEM53, SLC19A3, SAMD5, MGAT4A, DUT, PIGQ, TOM1, ETFRF1, SLC35E4, LARP4B, TMEM178A, KANK4, AEN, RNF26, NUP155, RAPGEF6, TJP3, C4BPA, HYDIN, DAAM2, LHFPL6, CCT6B, CDK20, DNAJB9, TBKBP1, ADORA1, SRPX, FBLN2, MDH1B, GIT1, SHPK, GSTA3, DNAI4, HMG20B, HSD17B12, COPS7A, NEURL2, RGS19, IRAK1BP1, SRI, TMTC1, CUEDC1, ERF, IRF2BP1, CBL, ILDR1, OVGP1, CENPL, CLUL1, FCRLB, IFT88, MPP1, USP11, ANO1, SLC44A1, TMEM38B, CCNF, CYP26B1, MARVELD2, DHX35, SPA17, ITM2C, NUCLEOLIN, SPATA20, HLX, CEP83, ZNF671, PTMS, SLC38A12, PPP1R7, KCNRG, SLC25A35, SNRPB2, CNDP2, SH3RF1, ZNF277, LRWD1, GAS2L2, MPPE1, MAP3K19, GPI, PPP1R13B, ALDOC, PEMT, TUSC1, ZMYND10, CPT1C, MCUR1, CDC20B, PLPPR2, TRO, KRCC1, WTIP, CDH2, ANKMY1, LDLRAD1, CSE1L, CETN2, CTSV, SPHK1, CA8, GHR, MLEC, RAB17, LRIG1, STC2, DLL3, EPB41L5, ELAPOR2, SPATA18, EPS15L1, FZD9, B9D1, HSP90AB1, SV2A, ANKRD40, GADD45G, NDUFC2, WDR54, STOML2, SARAF, PAX2, IFI27L1, JRK, ABHD17C, ADAMTS6, HGD, RSPH10B, APLP1, TCF25, CD209, MCM6, IPO5, ALG5, AURKB, LRRC23, UBOX5, CCDC81, HAUS8, RNF213, RFC4, MAP7D2, MNS1, WDR62, RAB11A, CDCA3, CFAP70, USO1, UST, AKR1B1, ZBED1, SLC22A17, KDM5C, DAGLA, RBMS1, MYCBPAP, SUOX, SYTL1, ADA, ADGRG6, FAM178B, ADAM28, ZNF646, AGA, TTYH1, FBP1, DCBLD2, NICN1, FOXM1, KCNE1, RGS14, SAMD4A, ATP2C2, MCOLN1, MRRF, LAMC2, UBC, SRM, UBE2N, TMEM87A, APCDD1L, ACOT7, DKC1, BBS12, PPIL6, DIO2, SLCO3A1, RSPRY1, STK38L, PPARGC1A, PHF11, SLC9A9, CYP4V2, GTF3C1, HPGD, CD40, SP5, CEBPA, TMEM9B, GPX3, VAT1, LRRC51, SLC43A1, ORMDL1, ESPL1, CBR4, VSIG2, DNAI2, TMEM41B, ZFP64, YBX1, IDH3B, ETS2, SPEF1, GPATCH1, WDR38, MCM3, RNF40, PKIA, RNF123, ANLN, LRRC49, SIL1, GCNT1, ODF2, CYB5R1, ABCF1, FAM174B, MYO5C, TSPAN8, CXXC4, KIF20B, HPSE, TMPRSS2, AKAP14, RSBN1L, MPPED2, EPS8, CHMP2A, CD164L2, HSBP1, ZNF562, AURKA, LY6H, KHDC1, C1S, P2RY11, PLCB4, HERC5, SLC22A5, RNF141, HOXA4, PKP4, ADH6, ELF1, TRIB3, MAP6, PALM, NRM, LRRC56, MORN5, KIRREL1, MAN2B2, SH3BP4, CTNNBL1, PRC1, PHGDH, EIF3B, GCNT3, ADAMTSL4, KATNB1, DYSF, SEMA4F, VPS37C, PZP, FCSK, SNX8, LY6E, B4GALT4, TEKT3, ELAPOR1, FHIT, ECI2, LRRIQ1, FOXN4, REPIN1, ARRB1, GRAMD2B, DYNLRB2, MT1M, NLGN2, PDLIM1, CIBAR2, TENT4A, GLI3, EFHC2, TTLL11, SOWAHC, ZNF579, JUNB, PIBF1, HECW2, LHFPL7, ACSL5, ODAD4, P3H4, U2SURP, SSBP3, PPM1H, SCML2, MLF2, NLRX1, MYT1, NR5A2, CASK, UROD, SLC35G2, AQP1, CCDC28B, SHKBP1, BHMT2, FAM107B, MARVELD3, CCDC85B, NKAIN4, CAD, ANAPC4, SLFN5, PDIA4, NUDT1, ME1, GLI2, IGF2BP2, CFAP221, CDCA8, HMGB1, MBOAT2, CACNA2D2, SUPT16H, TAGLN2, LRRC46, TUBA3E, HOXB9, TCTN1, ARHGAP28, CNTFR, STX1A, UBAC1, TMEM100, NT5E, RABL2B, PECAM1, DYNC2I2, TMEM62, ALDH3A2, FOLH1, PLEKHG7, ODF2L, ESR1, TENT5C, DMTN, FGFBP2, CYB561, ADRM1, IPO9, UCHL1, TSNAXIP1, MED9, BOC, LOX, SCGB2A1, TUT7, PIK3R1, RFLNB, PGR, IBTK, FBXW4, PQBP1, RSPH1, UBXN2A, KCNQ3, FBXO27, CLIC1, PTPRD, DYNC2I1, ZNF446, SH3KBP1, SAXO2, TCFL5, CYP1B1, RDH11, LMNA, TUBB, ST3GAL1, BRD7, RNF183, CFI, TPX2, TMEM181, UPK1B, UBE2L3, DOCK6, GUCY1B1, CEACAM1, ZBBX, KLK4, IFT74, NMU, ATOSA, ZFAND3, ECH1, TMEM39B, TMPRSS13, CERT1, NDP, FOLR2, PLPP2, STX6, ZNF474, LRP8, CEL, LRG1, HNRNPC, EVC, FGF20, DEGS1, WDR77, DHRS1, ELP3, ACAA2, IFT81, LMO3, PEX11G, NANOS3, ADRA1D, LSM8, TP53I11, DRC3, HSF2BP, TRIM13, TOX3, SNX14, CALML4, ZMYND12, SLC11A2, PPP1R18, EFCAB6, ZDHHC2, NOXA1, CFTR, ZCCHC3, ECHDC3, SLC37A1, SRR, GEMIN5, DHRS7B, TMT1B, ALG9, NADSYN1, TMED6, DERA, SGK3, CRACR2B, RSPH14, DNAAF19, SLC15A2, CRELD2, RENBP, GSTA2, TRPM4, SLC40A1, TFB1M, SUPT5H, CDC16, ENOSF1, TTC29, HES6, PUSL1, RAMAC, TPPP3, FAM20C, SYK, PDE3B, GABBR1, ICAM3, SEC61A2, MFN2, TYRO3, SCNM1, GLYATL2, UBXN4, GAD1, SLN, LSM5, BBS2, TBL3, BIRC5, PPP2R2D, GREM2, TTYH2, PLEKHH1, CERCAM, PPP2R2C, IFIT1, HRCT1, STRADA, TCEAL2, CCDC32, CCDC9, MSRB2, PHKB, PLEKHA4, SLC16A2, IFI30, FOXJ1, SPATS1, VCX3A, CSNK1D, CEBPB, MSH6, GPR3, ITGB1BP1, MZF1, ZDHHC19, CRTAC1, REEP4, MYB, PIN1, DNAI7, EPHB2, PSMB4, SDSL, RAB25, CNTD1, FAM120A, GMPR2, OVOL2, TTLL10, DNAJB2, GPR20, CEP41, SPATA7, FILIP1, VRK3, ZNF518A, AFAP1L1, RABAC1, MYO5B, PSMD3, SERINC2, SACK1E, COL23A1, CIC, SLAIN1, ANXA11, TRAF3IP2, DNAJC10, SYT13, FZD4, FAM24B, GMDS, SMYD5, WDR31, ARFGAP2, CPA4, FKBP10, DNAH7, RBM42, DIMT1, TBCB, PRRX2, LIN9, LNX1, SVBP, SLC39A3, GRIK5, GFRA3, CAPSL, SEC11C, TRAM2, C1QL4, CSPP1, HSD17B4, SCAMP1, KCNN4, FKBP11, IQUB, TTC12, TXNL4B, P2RY1, STK10, SEC16A, CCPG1, ICOSLG, ZNF7, TTLL5, CAPN15, TESC, TMTC4, VCX, F11R, MLLT11, SCAF1, C2, CLXN, ART3, PTEN, RAD23A, PMM1, NGF, PACRG, SKI, NDC80, SLC35F1, PRKAB1, TP53BP2, EBF1, AMH, CCDC33, KATNIP, BMP2, TLCD5, KLHDC9, GRHL2, CCDC148, GFRA2, FADS1, MS4A8, ERP29, DYNLT4, ADCY3, SHC1, ZDHHC1, PTPA, CCNO, DKK4, DNAJB13, GSG1L, MAGED2, LIMS1, STX18, STK33, CC2D2A, C1QL1, PCM1, INF2, FKBPL, CBLB, TTC8, WASF2, FAR2, PDZD2, PLEKHG2, TTYH3, ICAM2, UNKL, ARL4D, ALCAM, ABCF3, ZNF816, GEMIN8, SLC44A4, GPBAR1, SP110, NLGN1, NUP62CL, MX2, DNAJA4, WHR1, ARHGEF18, AP4B1, FAM81A, BCORL1, GAL, ASRGL1, VPS72, HADH, RIMS3, TTI1, NCAPH2, SH2D4A, UBFD1, DNAH12, BAZ1B, WFDC2, SLC12A2, TFF3, ARMCX1, BIN1, APOL2, CDC50A, P4HTM, KLK11, L1CAM, CSNK2B, CPNE8, ABCD1, SEC14L2, MTIF3, OCEL1, NUDT11, DNAAF1, TMC4, AGR2, WNT3, CLIP2, TOP2A, PHF23, TLE3, EMP3, UBE2Q2, ZNF561, KCTD20, RWDD4, DRC2, CCDC124, YJU2B, VWA8, GSTK1, AGBL2, HMGB2, SLC6A12, LRRC43, CREBBP, RTL8B, GBGT1, FTL, SPDEF, GPNMB, CFAP184, NUP153, CNTN3, EN2, CPS1, MAPK4, SH3YL1, DNAL4, FICD, LZTFL1, ODAD1, PTGFR, DRC4, MYC, DCDC1, IQCK, TBX2, AMT, BTNL2, FTH1, PPT2, DEPTOR, PHC3, CRYL1, CDKN3, TMEM184A, NABP2, CPVL, BCAM, TLK1, RANBP3, CHN2, DMBX1, AP2M1, WDR43, HMOX1, CALCB, UGCG, SMAD7, MRPL52, SCPEP1, UBE2D2, NME5, NUCB2, CCDC60, C6, LEF1, LRRN2, KIF3C, DHRS3, TEKT2, PAQR4, FCGBP, DCHS1, EPB41L1, DIS3L, STIP1, PCSK1N

Column: pone.0018066.s002.xls-USC_vs_EAC-G1-SYMBOL
Caption: **Table S2**  The list of differentially expressed genes obtained from comparison of USC vs. EAC-G1. (XLS)  Click here for additional data file
Genes (1333): NUMB, SRGAP3, GSG1L, UBFD1, SNRPB2, FOXJ1, ZMYND12, NAPEPLD, KLHDC9, ZNF7, ARB2A, STOML2, FGF20, SHPK, PPM1H, MLEC, IDNK, SEMA4F, ZNF561, TFF3, C11orf52, CFAP46, SLC25A35, PHC3, ADORA1, SLC38A12, TCF25, RSPH10B, CCDC146, UBAC1, RAB11A, YBX1, NUP62CL, MSRB2, VCX3A, DNAI1, ALDOC, OGFR, STRADA, UBE2N, TBCB, AQP1, ZNF415, URM1, DRC4, INF2, PGAM2, ECSIT, SSBP3, PLLP, CALCB, SLC2A4RG, FASN, FKBPL, RAPGEF6, DYDC2, PIK3R1, WFDC6, TRABD, CATIP, FLOT1, SAYSD1, NCAPH2, ARL4D, TTC12, TMEM176B, ANKRD40, RTL8B, LRIG1, RNF183, ABCF1, TMEM161A, CIB1, FHIT, TCEAL2, SLC35E4, CHMP4A, ICAM3, ITGB1BP1, C18orf54, EIF3B, LRCH2, CCDC59, SUMF1, SLN, EIF4A3, FAM13B, PLEKHG7, TRDMT1, CACNA2D2, POLD1, TUSC1, MSN, TAFA2, RSPH1, ICA1, VSIG2, ICAM2, ETV6, ANKRD46, SLC22A5, DKK4, TMTC4, TBL3, TTYH2, LRRC46, KIRREL1, ME1, RAB25, PUSL1, TMEM185B, DNAAF1, GRAP, TPPP3, MCM6, SH3RF1, LRRC26, TP53BP2, MYO7A, ZFP64, DRAP1, DGLUCY, DNAJC25, ANLN, CCDC24, B3GNT8, ZNF518A, ENPP5, LYRM1, PPIL6, CCT6B, LRRC18, TPX2, AK8, SAXO2, TSPAN8, AGBL2, SRARP, MPPED2, TM9SF3, SPA17, HGD, SLC1A5, SLC22A17, AP2M1, DYNLRB2, IQSEC1, PKP4, VRK3, B9D2, DCBLD1, TOP2A, LHPP, SARAF, ZNF358, LRRIQ1, C1QL4, CENPL, GTF3C1, HHAT, BBS12, PROSER2, MYO5B, ADAMTS6, RPS28, RNF212, YEATS2, SYK, FTH1, RNPS1, SLC43A3, DOCK6, EFNB1, SDSL, TTC21A, ALDH3A1, PRKAB1, KIFC1, AMH, PCDH19, TUBB, TMEM39B, DNAH11, CCDC3, TBP, MDH1B, NAXD, ROPN1L, TRIB3, ZNF646, GRK6, RAD23A, TUBA3D, SYF2, DNAJA4, SEC61A2, RYR1, ENTPD3, LSS, PTEN, IFT81, GFPT2, APCDD1L, SLC19A3, HSD17B12, WWC3, KCNE1, C17orf75, OVGP1, IGSF1, ART5, ZNF277, DRC1, NADSYN1, DNAH7, NIPAL3, HOXB9, PIERCE1, SHC1, CCNO, FAM107B, SV2A, SEC16A, SGK3, BBOF1, BMP2, TMPRSS2, SCNM1, NMU, HEATR1, CST1, ALDH5A1, C1QL1, CHMP2A, IFIT1, ZNF446, AEN, DMBX1, NQO2, PODXL, PCM1, KIF27, TTYH1, LRRC23, ARHGEF3, SLC30A9, CIMIP1, DCPS, PTGFR, SCNN1G, MAP7D2, FCRLB, MCM10, APOL2, SPACA9, DYNLT4, NPTXR, NUDT11, SACK1E, AFAP1L1, FZD9, ZNF695, SLTM, TXNL4B, CLBA1, CTNNA2, ATAD2, MRPL53, HES6, TBC1D25, TMEM100, FAM20C, PNMA2, PEX11G, IPO5, CYB561, PMM1, MRPL2, MS4A8, CFAP161, HECW2, CTSV, SCPEP1, FUOM, CPT1C, RSPH9, GATAD2B, PLIN2, LSM5, ATP2C2, C6, RANBP3, CPSF2, CIC, CFAP107, CDC20B, RGS22, ZNF562, CCDC85B, FAM107A, RNF26, TTLL11, RASIP1, DNAI2, COBL, MCOLN1, TOM1, KCNT1, RAB36, ETFRF1, DMTN, LY6E, SPHK1, FABP5, C4BPA, TMEM201, RNF40, LNX1, TSGA10, ASRGL1, GHR, DNM1, RSPH4A, TMEM175, HELZ2, HMG20B, CNOT12, CCDC148, SPDEF, NUF2, ASPM, YJU2B, CHN2, DRC3, ODF2L, CFAP157, SERPINA11, PTPN13, TCF7L1, SCGB2A1, PHGDH, WASF2, PPARGC1A, FBXO17, PTPRD, SPMIP6, CPA4, LZTFL1, NEURL2, ARMH4, GPX3, FAM217B, MZF1, PAQR4, ARHGEF11, STXBP6, CATSPERE, PRRG2, TTK, PRRX2, FAM216B, PHKB, BSCL2, CLXN, RRAGC, F11R, HSD17B4, SH3BP1, SLC16A2, GOLM1, EN2, UBXN4, ECH1, PPP2R2C, CETN2, MYT1, WNT3, TMEM184A, CEL, CEACAM1, PTMS, DUT, CDCA3, CD209, TIGD5, LRG1, TAGLN2, SH3BP4, GSTA2, ODAD4, NUCLEOLIN, SAMM50, B9D1, DNAI7, CALML4, CCDC28B, RNF217, ETS2, TST, TUBA4B, CPM, EMP3, DACT2, AMN1, CFH, PTPA, DPYSL2, KLHL2, ELOVL3, MINDY3, PAM, HLX, GPC3, TMEM178A, HENMT1, NXNL2, SKAP1, YBEY, CPXM2, CA5B, TMEM41B, SCAF1, PKIA, IFT57, SUMF2, ZNF579, HLA-DOA, RUSC2, HACL1, ADCY9, ECHDC3, SLC44A1, IRS2, MRAS, PIMREG, PPP2R2D, FBLN1, PPP1R7, ADRA1D, ODAD1, SERPINA6, KRCC1, IFT43, CSNK2B, CFAP299, NAB2, FAM81A, MAP3K3, MRPL52, VCX, CHST6, ALDH6A1, CNOT11, KCNA5, GMPR2, TMEM9B, GPRIN1, CBL, ESR1, RNF213, CFAP141, CDCA8, ATG5, WDR43, CYP4V2, CREBBP, KATNIP, TSC22D2, IFI27L1, AKAP14, HADH, PDIA4, UGCG, ABHD17C, LRP8, CYP26B1, SKI, PZP, EPS15L1, SERPINB6, GEMIN8, CADM3, CFAP53, GLI3, FOXN4, DIMT1, SEPHS1, PQBP1, IBTK, CDKN3, MCL1, FKBP10, CFAP300, MAPK12, AGO1, NDUFAF1, CAPS, DYSF, RNF144A, NUCB2, MBOAT2, DNAJC10, ORMDL1, ADAM28, TLK1, SLC29A1, FAM120A, CYC1, TEKT2, CDK20, CSE1L, HMGCL, SMYD5, COL8A2, DVL2, STX19, CCDC32, RSBN1L, KANK4, TCTN1, FOXK1, SLC39A3, SLC11A2, UBE2Q2, PLEKHA4, TMEM53, AUNIP, GSTA3, MAL, SGO1, FOLR2, PACRG, LRGUK, RRP1B, HMGB1, SAT1, SPATA20, CTSH, LSM8, CNTN3, LRRC49, C1S, PICK1, SCGB2A2, CARD10, FZD4, GAD1, CNTFR, HID1, QNG1, CRYL1, GALNT4, FAM24B, BHMT2, SAC3D1, UBC, FCHO1, ACTL7B, GORASP1, FAM149A, CFAP43, LRRN2, MAN2B2, LRRC51, MTCH1, SHKBP1, TRADD, ATF4, SOCS1, RSPH14, STK33, EPHB2, ANKMY1, MARCKS, TMEM181, CIBAR2, CCDC17, SAMD11, LIN7A, MLLT11, TEKT3, JUNB, DOCK5, HRCT1, PECAM1, SLC15A2, TTI1, BTNL2, DIO2, DCDC1, PRPH2, ZNF816, DHX35, TTLL10, ENOSF1, UPK1B, WTIP, TRIM68, TENT5C, DDAH1, LMO3, UBE2D2, IQCK, LAMC2, IRAK1BP1, SLC37A1, TMOD3, C6orf52, SPC25, CDC25B, A4GALT, TBX2, TRAPPC6A, TMED6, JRK, SLC35D4, TTLL5, MPP1, FBLN2, PPP1R9A, IL20RA, GPI, ARHGAP32, CKS1B, CCDC25, MYO5C, BBS2, KDM5C, SORBS2, AURKA, MAP6, SUB1, WDR62, ARL6IP5, TSNAXIP1, GLYATL2, VWA8, TMEM62, ELAPOR1, UBE2J1, ST7, NUDT18, HNRNPC, METTL25, DEPTOR, RAMAC, HSF2BP, LRRC56, NSUN7, MYC, KCTD11, HPGD, GREM2, SEC14L2, C22orf15, MYB, UNC5B, KHDC1, ERICH3, SLC9A9, PDLIM1, SUPT16H, ST3GAL4, ADCY3, MRGBP, SETD9, NOXA1, DNAAF6, ADAMTS19, TPH1, DRC2, DNAH12, MAGED2, NTNG1, RIMS3, TUBB6, OLFM4, EPHB1, GADD45G, FOLH1, EFHC2, FAM174B, BCORL1, CEP41, TRIM13, SNX14, YIPF3, CAPN15, VCX3B, PDCD5, MTIF3, SERINC2, SLC5A1, CNP, FNDC4, ATOSA, GFRA2, TSLIG3A, TJP3, CFTR, ERP29, CFAP298, SAXO4, U2SURP, HOATZ, ST6GALNAC1, MGAT4A, DLEC1, SRSF12, FAR2, CCDC170, CPNE8, ANO1, CTSA, EVC, DENND6B, ERF, MX2, TENT4A, ABCD1, SASH1, AGR2, GCNT1, CCDC191, PLCXD1, CBY1, SLC44A4, GNB5, TOX3, FBXW4, HDHD2, ARHGAP28, VAT1, FRMPD2, DYNC2I2, HSBP1, GCNT3, TMEM38B, RDH11, RBMS1, KCTD20, PNMA6A, GUCY1B1, FGFBP2, GAS2L2, EPS8, RFLNB, METRNL, ZCCHC3, GEMIN5, C22orf39, CLCN5, FYN, RGS14, TMEM101, EEF2, SCAMP1, ARRB1, AMT, STX1A, CD2BP2, SMIM14, GPNMB, KCNRG, SH3GL2, PPP1R13B, PLA2G10, DHRS7B, DNAI4, NRM, CLIC1, TMC4, UBE3A, TRMO, SNCG, GPC1, MORN2, PPP1R1A, LRWD1, PLEKHH1, ZBBX, TUT7, SERPINA1, MAF1, DCHS1, AGO3, RGS19, U2AF1L4, C2, CFI, GRHL2, ODF2, CD99L2, SRPX, LOX, CFAP221, CFAP70, NKAIN4, C19orf47, RIBC2, GFOD2, SPDL1, RWDD4, EPB41L5, CPS1, PIN1, SAMD5, FNDC3A, STIP1, PCSK1N, CBR1, KIF3C, SUPT5H, GLE1, UBE2H, ZNF516, ARFGAP2, PDE3B, CC2D2A, RUBCNL, GPR20, CYTH3, CCDC60, BRD7, PHF19, HMGB2, SCGB1D2, SUGCT, SLC30A3, GRIK5, MCM5, CYP1B1, CFAP184, GLI2, DHRS3, IHH, PCOLCE2, CAAP1, KATNB1, PSMD3, CUEDC1, CIPC, NR5A2, KCNQ3, WDR38, SP5, NWD1, KCNN4, STX6, CFAP210, CCDC9, TRPM4, SLC40A1, DNAAF11, SLFN5, GAREM2, TRAM2, NANOS3, ITM2C, LRRC43, ICOSLG, CA8, WFDC2, ELOVL4, MLPH, MKRN1, ELN, SNX8, UCHL1, L3HYPDH, ADAMTSL4, TAMALIN, IFI30, SPOUT1, ESPL1, REEP4, TRIO, ADGRG6, MCM3, TUBA3E, ADH6, PEMT, FAM219A, HERC5, GAL, CABCOCO1, COX4I2, SRI, TTC38, DAAM1, PLCD3, KCNS1, CRACR2B, TESC, PTP4A3, STC2, SLAIN1, ENKUR, UST, SRM, SMC3, TTC29, GTSE1, SLC6A12, SLC35F1, MFN2, BCAM, AK9, SRD5A3, WBP1, ART3, FTL, NEMP1, CPVL, CD164L2, GRIN3B, FOXM1, CERT1, CXXC4, OVOL2, DKC1, EFCAB6, MRRF, C19orf18, POC1B, ACOT7, SEMA6C, TSSK1B, PLTP, LIMS1, MANSC1, SRR, CRTAC1, REEP6, HOXA4, CFAP126, OLFML1, TLE3, ELMO2, SLC35G2, B4GALT4, CDRT4, DNAL4, MCM2, CCDC33, ILDR1, SLC27A6, PLPP2, PCSK1, CNTD1, STOML3, CTNNBIP1, EFHB, BEX2, SH3KBP1, TSPAN4, WDR77, SP110, ILRUN, SLC35E3, ELF1, USP11, C21orf58, ARSD, TTYH3, MARVELD3, PLPPR2, UROD, AP4B1, SAXO5, CINP, LARP4B, CEP83, MPZL2, ZNF671, CNDP2, SYT13, FBXO27, ELP3, SH2D4A, CHEK1, DAGLA, DYDC1, ATMIN, PGS1, NMRK1, BIRC5, P3H4, DYNC2I1, ALG5, DHRS1, PHF11, PPP1R18, SMO, CRYAB, MNS1, AKR1B1, FAM178B, IDH3B, GSTZ1, DNAJB13, PDZD2, BIN1, HSP90AB1, WDR49, TBKBP1, ALS2, VASN, NLGN2, DEGS1, GIT1, EGFLAM, STK10, NT5E, MORN5, SIL1, TMPRSS13, CRELD2, GRSF1, GPR3, RFC4, CFAP91, MLF2, ZDHHC9, DNAAF10, CLUL1, HAUS8, SAMD4A, NDP, SEC11C, LAMP5, XPO6, RAB17, TTC8, FBP1, LOXL3, CCDC81, SLC47A1, NPLOC4, IQUB, MAPK4, IFT88, SLC35D2, TYRO3, FAM110B, FCSK, CLIP2, NDUFC2, PLAG1, ARHGEF18, L1CAM, TFB1M, DUS2, TCFL5, ABITRAM, HSDL2, HYDIN, TSKU, GABBR1, TMEM185A, LHFPL6, FAM133B, CFAP206, SEC61B, UNKL, ANXA11, GDF10, LHFPL7, EPHA1, P4HTM, LIN9, PLEKHS1, EIF2B1, ZDHHC19, NUP155, ANAPC16, KCNK6, FCGBP, STX18, PSMB4, TICRR, COL23A1, TMT1B, OSBP, CDC42SE2, HMOX1, LPAR4, CIMAP3, ABCF3, P2RY1, ECI2, C22orf23, MAGEH1, NLRX1, SPATS1, C14orf93, ATP6V1G1, ENTREP1, SVBP, GBGT1, RNF141, PLEKHA5, PRC1, CAD, GMDS, DCBLD2, COPS7A, IGF2BP2, GLMP, NME5, RALGPS1, CTNNBL1, RNF123, NGF, AURKB, KLK11, CBLB, MGST2, DNAAF19, SNTN, RAC3, MSH6, TMEM87A, KIZ, CBR4, C8orf34, SMAD7, FICD, OXR1, MIMS2, ABCB6, PGR, MYCBPAP, SLC8A1, PGM2L1, CFAP61, GALR2, PPT2, TRO, ZMYND10, BOC, SPIRE1, DEFA5, FADS1, OSCP1, S100A1, MPPE1, ADRA1B, RBM42, COA5, PLCB4, BCL9L, PKHD1L1, TP53I11, UBOX5, PRKRA, ACAA2, ZC2HC1C, OCEL1, ADA, BAZ1B, PLEKHG2, TMEM144, NTN1, GPBAR1, CCDC124, CDC50B, EPB41L1, AGR3, TEKT1, ENKD1, ZDHHC2, NOA1, USO1, C9orf152, ZNF33B, VPS72, PALM, SOX17, NICN1, DERA, UBE4A, SLC12A2, RABL2B, APLP1, NDC80, CDH2, CSPP1, MRPS5, ZDHHC1, RSPRY1, DNAAF3, CFAP69, GON7, DCAKD, SPINK4, LRRC71, LIN37, PTRH2, HOMER2, PAX2, ST3GAL1, PHF23, FAM89A, SLCO3A1, KIF20B, ZFAND3, SLIT3, ARHGEF19, ALG9, FAM20A, TMTC1, SCML2, RENBP, ACSL5, SH3YL1, NEK1, SPATA7, CXCL17, PRPH, NUP153, CDC16, ADRM1, LDLRAD1, ALCAM, DNAJB9, ZNF474, CEBPB, MARVELD2, CRYZ, SAMD4B, MCUR1, LY6H, PIGQ, IPO9, CAPSL, KIAA0232, MRAP2, DAAM2, RABAC1, TOX2, EBF1, CCNF, GFRA3, SAMD1, CCPG1, LEF1, CASK, CSNK1D, C9orf78, TMEM254, PRUNE1, UCKL1, LRP1, C1orf87, NUDT1, MED9, AGA, C7orf57, NDUFAF4, CYB5R1, FMO4, FKBP11, LIAT1, UBE2C, ZDHHC18, ELK4, IFT74, NABP2, PKP2, CDC50A, DIS3L, BACE2, CEBPA, DLL3, P2RY11, ANAPC4, DNAJB2, STRBP, VPS37C, SOCS3, KLK4, ARMCX1, EFHC1, ALDH3A2, SUOX, STK38L, SLC43A1, EPDR1, NCR3LG1, HPSE, FILIP1, GSPT2, FBXO15, WHR1, GRAMD2B, WDR54, ELAPOR2, SOWAHC, TMEM190, WDR31, GSTK1, ZBED1, GLDC, GPATCH1, LYAR, LMNA, IRF2BP1, PIBF1, NLGN1, VWA3B, UBXN2A, UBE2L3, MAFG, NRROS, KIF2C, DNAI3, CD40, SPG11, MT1M, ST6GALNAC2, SPEF1, TLCD5, SYTL1, TRAF3IP2, MYOF, TIMP2, SPATA18, CERCAM, REPIN1, MAP3K19, CKAP2L, NHERF2
